Paper: PMC12872099
Source: Rummagene, which extracts columns of genes from supplementary tables. Genes are given as human symbols even where the study used another organism, and not in the table's order.

Column: LABT_37_2617690.nxml-Table_1-Gene_name
Genes (9): HSPA12A, HSPA13, HSPA14, HSPA2, HSPA4, HSPA4L, HSPA5, HSPA8, HSPA9

Column: LABT_37_2617690.nxml-Table_2-Gene_name
Genes (42): DNAJA1, DNAJA2, DNAJA3, DNAJA4, DNAJB1, DNAJB11, DNAJB12, DNAJB13, DNAJB14, DNAJB2, DNAJB4, DNAJB5, DNAJB6, DNAJB8, DNAJB9, DNAJC1, DNAJC10, DNAJC11, DNAJC12, DNAJC13, DNAJC14, DNAJC15, DNAJC16, DNAJC17, DNAJC18, DNAJC19, DNAJC2, DNAJC21, DNAJC22, DNAJC24, DNAJC25, DNAJC27, DNAJC28, DNAJC3, DNAJC30, DNAJC5, DNAJC5B, DNAJC5G, DNAJC6, DNAJC7, DNAJC8, DNAJC9

Column: LABT_A_2617690_SM1464.docx-1-Unnamed_0
Genes (58): DNAJA1, DNAJA2, DNAJA3, DNAJA4, DNAJB1, DNAJB11, DNAJB12, DNAJB13, DNAJB14, DNAJB2, DNAJB4, DNAJB5, DNAJB6, DNAJB8, DNAJB9, DNAJC1, DNAJC10, DNAJC11, DNAJC12, DNAJC13, DNAJC14, DNAJC15, DNAJC16, DNAJC17, DNAJC18, DNAJC19, DNAJC2, DNAJC21, DNAJC22, DNAJC24, DNAJC25, DNAJC27, DNAJC28, DNAJC3, DNAJC30, DNAJC5, DNAJC5B, DNAJC5G, DNAJC6, DNAJC7, DNAJC8, DNAJC9, HSP90AA1, HSP90AB1, HSP90B1, HSPA12A, HSPA13, HSPA14, HSPA2, HSPA4, HSPA4L, HSPA5, HSPA8, HSPA9, HSPB1, HSPD1, HSPE1, HSPH1

Column: LABT_A_2617690_SM1464.docx-3-Unnamed_0
Genes (5): HSP90AA1, HSP90B1, HSPA1A, HSPD1, HSPE1
